Source: Rummagene, which extracts columns of genes from supplementary tables. Genes are given as human symbols even where the study used another organism, and not in the table's order.

Genes (16): GRIN2A, CACNA1G, DLL1, SHANK3, SP4, SCN2A, RB1CC1, TRIO, GABRA1, GRIA3, SMARCC2, HCN4, ASH1L, CHD8, KMT2C, ARID1B
Column: mmc1.pdf-7-XPO7; mmc2.pdf-48-XPO7

Genes (9): DLL1, SCN2A, CACNA1G, GABRA1, ARID1B, SMARCC2, CHD8, SHANK3, KMT2C
Column: mmc1.pdf-9-Unnamed_2; mmc2.pdf-50-Unnamed_2

Genes (22): ARID1B, SETD1A, KMT2C, RB1CC1, SHANK3, HERC1, CUL1, HCN4, GRIA3, GABRA1, CHD8, SCN2A, AKAP11, XPO7, GRIN2A, ANKRD11, ASH1L, TRIO, SMARCC2, DLL1, CACNA1G, SP4
Column: mmc1.pdf-11-Gene; mmc1.pdf-12-CHD8; mmc2.pdf-52-Gene; mmc2.pdf-53-CHD8

Paper: PMC11561461
